Gene lists read by software from the paper's tables and supplementary files (Rummagene). Names were converted to human gene symbols, whatever the organism studied; row order is not kept.

Genes (14): ARG1, ATP7B, F8, F9, FAH, G6PC1, HFE, OTC, PAH, PCSK9, SERPINA1, SLC25A13, TTR, UGT1A1
Column: v319.xml-Table_2-Target_Gene

Paper: PMC10881897
